Gene lists read by software from the paper's tables and supplementary files (Rummagene). Names were converted to human gene symbols, whatever the organism studied; row order is not kept.

Genes (31): GINS4, GORASP2, PARS2, TMED1, GAK, HDGF, UHRF2, MRPS15, TTC9, GPRIN1, SINHCAF, CILP2, HCCS, ABCE1, ASB6, SQLE, HELB, ATP8B1, PHF19, MAP3K1, MMUT, SLC16A2, RBCK1, TUBB4A, TOMM40, CHPF2, INTS10, AASDHPPT, ABHD6, SH3BP4, MYG1
Column: pr3c00632_si_001.pdf-0-Unnamed_1

Genes (34): PCGF2, ALDH3A1, ARHGDIB, ACTR3, FAM53C, PLEK2, ADCK5, GPAM, MRPS14, CMIP, PIK3CA, HOOK3, AKR7A2, POLL, MARCKSL1, PHYH, IVD, FAM120C, SPRY1, LYPLA2, PNN, HRH1, SMC4, CERS2, TCF25, IFIT3, MMP14, TAX1BP3, DCTN6, ARHGEF5, SLC20A1, SPTLC2, FCGRT, VASP
Column: pr3c00632_si_001.pdf-1-TTLL4

Genes (34): B3GLCT, SNRPF, PAXBP1, ADCY7, ZBTB39, CTU1, PRDX2, POLR3K, PAPOLA, MFAP1, IMPACT, PUS10, MRPL38, IGFN1, JAK1, GFOD2, DGAT1, ANXA1, SFPQ, RAB27B, ARMCX5, AP1S1, DERA, RIOK2, FAM204A, TTC5, CCDC71L, RPLP1, IDH3A, PLEC, MEGF9, RPS21, PTCD3, EMG1
Column: pr3c00632_si_001.pdf-2-ZNF408

Genes (34): EFCAB14, ERP44, TRIP13, NAT10, NUCB1, PPIL3, NXF1, KLK10, DDX50, FAN1, CEP350, ZBTB4, DERPC, STK16, USP20, GALNT4, UNC119, CCT3, COIL, NKAP, RDH13, PIR, EIF4G2, AGO2, CSNK2B, GPRASP3, SLC25A15, MORF4L2, FZD7, ME2, MPHOSPH10, EIF2B5, MRPL44, SNX5
Column: pr3c00632_si_001.pdf-3-ITGB4

Genes (33): NUTF2, RAB7A, JAGN1, UQCRH, DPH6, NUDCD3, DYNC1LI2, PPP2R5A, CHMP4B, AKT2, LATS1, VPS33B, HNRNPC, THAP4, SEMA4C, EIF3E, CHORDC1, RNF214, GTF2H3, FLCN, ADSL, XDH, NDUFAF1, NDUFA10, LRP1, IARS1, PFN1, PPID, CHCHD6, SHKBP1, MRPL37, MAP2K1, NOB1
Column: pr3c00632_si_001.pdf-4-MRPL3

Genes (34): PHLDB3, UBE2I, MIPEP, NECTIN1, TLN1, SARS2, NUP88, WDFY1, TTLL5, WDR36, EMC6, SSNA1, MB, UBE2N, CTNNBL1, CIAO2A, USP24, EDF1, RACGAP1, PRIM1, MAPKAPK3, CHUK, PTDSS2, SLPI, PFDN6, RPL22, DUSP4, DDX46, KDM4B, ADIPOR2, POM121C, PRICKLE3, SYNJ2BP, FBXO28
Column: pr3c00632_si_001.pdf-5-TIMMDC1

Genes (34): RAB12, EIF2B1, EPC2, RAB3GAP2, DNLZ, UQCC4, ATAD2, ORC2, CAPN15, SCAMP1, TRIM32, TJP1, POLE4, CEBPZOS, C1GALT1, FBXW2, LACTB2, RPS25, PTPN3, TGM3, PTRH1, ACVR1, INO80B, RESF1, WTAP, RBM22, NELFA, POLR3C, WDR6, EIF5A2, CASTOR2, ULK1, MTDH, INPP5F
Column: pr3c00632_si_001.pdf-6-FAM89A

Genes (34): SCAMP2, ETFB, GPBP1L1, VPS4B, CBX4, DSG2, NRP1, C1orf116, TSKU, PSMB6, ITGA5, PEBP1, BAD, DDX60, XRCC5, RAB20, SELENOK, MDN1, YIPF3, CSTF2T, ARPC3, ICAM5, CETN3, MOV10, HERC2, ANKS1A, PALM, IMMT, SRP14, NPRL3, CCT4, TBCEL, NR2F1, KLHDC2
Column: pr3c00632_si_001.pdf-7-KLHL15

Genes (34): HYAL2, QNG1, TSEN54, STARD10, ARL2, SRP19, SDSL, NOP53, HSD17B12, SFXN2, CMTR2, NLN, PPIH, DNPH1, MRPL58, AFG2B, APEX2, PHF2, NECTIN2, NANP, GJB3, TRAF4, KIF3A, BORCS7, KPNA3, STAT6, CAMSAP3, PARP4, FAT1, HADHA, ATP6AP1, E2F4, NSMAF, KLHDC3
Column: pr3c00632_si_001.pdf-8-PAIP1

Genes (34): GPATCH1, RBM24, TMEM65, RAB3IL1, LMNB2, TOR1AIP2, POMP, RBM12B, EMD, CKS2, RABEP2, SDAD1, TMUB1, PKN3, DEF6, TAOK2, SERPINB9, SURF4, ILRUN, PFKFB2, HERC1, HNRNPH1, SMARCA1, DHX38, ITPA, CFAP298, PMPCB, PPP1R14B, KPTN, TMEM214, USP12, NSF, ZBTB21, GRK2
Column: pr3c00632_si_001.pdf-9-NOP58

Genes (33): GTF2F2, CTSZ, CHAF1B, RPS3A, NEU1, PHPT1, TSNAX, UBQLN2, GSDMD, RABEP1, TMEM38B, RHEB, PSMA5, AHSA1, UNK, MTHFS, GPRASP2, MFF, FAM8A1, LCMT2, CBR4, BZW2, PIGH, VKORC1, HSDL1, ATXN2L, MRPL42, EEF1D, LRRC45, ACYP1, STX4, MTRFR, PBX2
Column: pr3c00632_si_001.pdf-10-SSRP1

Genes (34): POR, RPP30, GSTCD, AFG1L, SNX15, DDX31, DENR, MRPS26, TUBGCP3, FRK, TWF2, CRACD, NMT1, AKAP17A, KIFBP, CDC73, COQ9, PARP12, GABARAPL2, CIAPIN1, PPP1R3D, FBXO2, AQP5, PPP1R2, DOHH, NOL7, RECQL4, DDX42, RBM18, ERH, MDK, RNF169, HMGXB3, MRPL39
Column: pr3c00632_si_001.pdf-11-SLC1A4

Genes (34): CHD2, ISG20L2, MRPS25, TMSB10, STT3A, LMNB1, RBM3, EXOG, GIPC1, PPP2R1A, DTD1, LMBRD2, KDELR3, PRKCA, POLR2G, PGK1, ENDOD1, SDHAF4, TRAPPC3, PTPN14, VAPA, SOX13, MED1, RDH14, RBM8A, DYNLRB1, SERPINB6, RNASEH2A, IFI30, EML3, UBAC1, HEG1, RAMAC, ACTR1A
Column: pr3c00632_si_001.pdf-12-GSTM3

Genes (34): RPS6KA3, HCFC2, COQ3, MCRIP1, PMVK, LIPT2, TXLNG, COPB1, SERPINA1, WDR46, NCOA5, XRCC2, MYL6B, TFAM, PEX11B, HSPA4, DRG2, CENPF, MRPS18C, GTF2H1, PTP4A1, VTA1, TBCA, CNPY3, PURA, CBR1, ZBED5, CAPZB, SIPA1L3, PRPS1, BHLHE41, FIP1L1, MBTPS1, KLF16
Column: pr3c00632_si_001.pdf-13-PPAT

Genes (34): SLC16A1, PHAX, DIDO1, RPL13, VPS45, TELO2, KIAA0232, HUWE1, YWHAG, OTUD3, EXOSC5, SERPINB1, NME6, CRK, MED31, ACAA1, SLX4, FNDC3B, EXOC5, ZNF770, DPH7, LMAN1, GPX8, APOBEC3F, PAPSS1, DNAJB14, WDR76, NOTCH1, NUDT6, MED18, HSPH1, NCOA2, POMGNT2, ARHGAP10
Column: pr3c00632_si_001.pdf-14-YWHAZ

Genes (34): AP1S2, NACC1, NAMPT, MYO6, CLPP, ATXN10, CSK, GINS1, CCDC28A, UBR7, PPIB, CLNS1A, TSPO, PLK2, TMEM201, CAPN8, RAB1B, LYST, RPL38, DUS1L, ZNF8, RIF1, TSPAN4, CCDC51, MAFG, RPL7, SLC7A1, ZNF174, ERAL1, HMGCS1, OXSR1, DKK1, MRPL34, ECPAS
Column: pr3c00632_si_001.pdf-15-SLC1A5

Genes (34): PIP4K2B, CARS2, TRAPPC5, ADAT1, CTSB, PA2G4, YEATS2, BLVRA, CEP290, SMURF2, PRR11, NMNAT1, RPP14, EFL1, SUOX, GNB4, PIK3C2A, ANKIB1, CENATAC, RPL14, ZKSCAN1, AGFG2, GPKOW, DEK, HSPA2, DCAF15, FAM234B, ME1, CCNT2, PPP2R3B, FBXO38, MPP7, MCM6, TMEM131
Column: pr3c00632_si_001.pdf-16-DHCR7

Genes (34): HACD3, MTA2, PALD1, BTBD2, ERCC6, HTRA2, NDUFA7, CEP250, CTDSP2, SWAP70, ETFRF1, CYRIB, TRIM21, GCSH, SWSAP1, AGGF1, UPK1B, PEX3, TYW5, TCEAL8, CYBA, MAP3K20, THBD, TPM1, NAA35, MRM1, ANAPC10, CBX2, BCAS1, POLR3G, POP7, DCAF16, USP38, CDK7
Column: pr3c00632_si_001.pdf-17-DXO

Genes (34): ABHD3, L2HGDH, PER1, RP2, DDX41, COX4I1, GART, SCLT1, TRIP11, MYDGF, FOXA3, ESD, WIPF2, DDX47, BCAS2, RIDA, CNOT11, LAD1, GPAA1, SLC5A6, MTHFD1, TBL3, TRIM65, AP5Z1, ADSS1, EPHX2, PICK1, H2AC21, NPHP4, F3, LDLRAP1, SMAD3, SUN1, ARF6
Column: pr3c00632_si_001.pdf-18-ZC3H4

Genes (34): CENPK, HNRNPH2, RPRD1B, ATP6V1B2, SMC1A, SNX4, FUBP1, TOR4A, CWF19L2, ELMOD2, WIPF3, RPL36, GMNN, ZCCHC8, GRSF1, C1GALT1C1, RNF126, KIF23, CHLSN, GBE1, SQOR, SKAP2, RAB22A, NUDC, ZNF593, XPO7, TARDBP, AKR1B10, RPS23, MICU2, UQCR10, UBXN6, DAD1, NRDE2
Column: pr3c00632_si_001.pdf-19-LENG9

Genes (34): HIKESHI, CYP27C1, MTHFD2, LAGE3, EIF4H, AIMP2, DCUN1D5, MMADHC, PSAT1, RHOC, ITFG1, THEM4, BORCS5, SEMA3A, GDAP1, GCA, TSR1, RFX5, SNX30, ARL3, DYNC2I1, CTSH, PBDC1, VMA12, GADD45GIP1, KIF2A, KIF26A, CGAS, ZNHIT3, DENND4B, CCDC9, CDT1, BAIAP2L1, CFL1
Column: pr3c00632_si_001.pdf-20-RRAS

Genes (34): TAOK1, RAB25, MCM2, TMEM97, OPHN1, ALG1, HECA, NUDT14, AASS, IPO13, COL9A3, FLOT2, AKR1C2, FBXO22, EEF1E1, RNF5, GCC1, IKZF5, SLC12A7, TMSB4X, CRYBG3, AP4M1, VPS53, NDUFS6, S100A9, NUP62, CCDC6, YPEL5, AAMP, KIAA1143, INO80, PLEKHA1, ZC3H6, PPP1R37
Column: pr3c00632_si_001.pdf-21-DNAJA3

Genes (34): SFXN4, TUBB6, TXNDC12, ZC3H11A, FAM3C, ORC6, MGMT, MPLKIP, NKTR, GOSR1, PITPNA, SIPA1L2, TOR1A, CDS2, TIMM8A, OGT, TMA7, NT5C2, ZC3H13, MTCH2, APOC3, DYNC1H1, TAGLN, TFB2M, PDLIM1, DYNLT3, HSD17B2, NT5C, NTMT1, PPIE, PSMC4, ABCC2, FAM50A, COX7C
Column: pr3c00632_si_001.pdf-22-ALDH1B1

Genes (34): ARRDC1, CSNK1D, ZW10, EPB41L2, SFXN1, TK1, RANBP6, GPX2, MAP4K4, PDIA4, SAMD1, UBL7, AKIRIN2, TPP2, SLC25A6, TGS1, SORL1, DCK, GOT1, TPX2, MED14, GRAMD4, NFATC2IP, SLC27A4, HNRNPF, DPCD, CDC50A, HOXA10, EIF2S2, DNAJC14, CDR2, PPP5C, GLTP, LARP1
Column: pr3c00632_si_001.pdf-23-DKC1

Genes (33): FAR1, WRN, EEA1, PARL, LYSMD2, UBTD1, TPM2, NRIP1, MAP4K5, RBKS, DSC2, GNPTAB, PSMD1, ANKRD54, ELAC1, RND3, SMYD4, PIN1, CTDSPL2, RAB32, TMX3, DBR1, TUBB3, ZNF740, SEC62, TP53I3, ZNF16, RUSF1, RPL13A, SENP8, MRPL54, MOCOS, NSA2
Column: pr3c00632_si_001.pdf-24-C1QBP

Genes (34): BABAM1, PC, SHPK, TMED3, ALYREF, FARSB, ARHGAP35, RPF1, SF3B4, STK17B, RNASEH2B, CES3, BSPRY, GOLGA2, RAB33B, KRAS, RPS5, VPS35, TMEM263, N4BP1, ZPR1, SERPINC1, PRPF18, BECN1, KICS2, ENPP4, TSR2, SEPTIN7, RYBP, NUF2, CCN1, NCAPD3, CDKN2AIP, ZNF649
Column: pr3c00632_si_001.pdf-25-ATP6V0A2

Genes (34): GPX1, RABL3, POLD2, CDKAL1, CARS1, AKAP1, EGR1, MCAT, B2M, GALNT7, VPS11, ZNF326, OIP5, RHOB, DHX33, PTCD1, MT1A, ALG6, AP3S1, ARAF, RTRAF, AMFR, SLC25A32, SMYD2, ANXA4, BRIP1, WASF2, HDAC1, LLGL1, BOD1L1, FAM171A1, LCN2, JUN, ZBED8
Column: pr3c00632_si_001.pdf-26-HNRNPU

Genes (34): NHERF1, AHNAK, OGFOD1, UBE2V2, CENPS, KIAA1671, TMEM160, UTP20, TBC1D22B, RANBP9, MNAT1, PNMA1, NUDCD2, MRPS28, P3H3, ABHD4, RPL18A, RO60, NDUFS8, NDUFS5, ARMC1, ZC3HAV1L, NSUN6, NUMA1, SLC35E1, PTPN1, EIF1, GCLM, PRDX1, HEXIM2, POLR1C, ARCN1, ATPAF2, THAP12
Column: pr3c00632_si_001.pdf-27-RPS13

Genes (34): OSBP, SLC25A22, KAT2A, RALA, KIF7, ATP23, APOBEC3G, UBASH3B, BAP1, CDC26, FAM117A, PSMD8, MROH6, ROBO3, SPCS3, HEATR5B, UBE2R2, RAD54L2, SACK1D, SLC60A2, YARS1, METTL16, SUPT6H, CUL4A, MRPL45, MSH3, METTL15, DENND2B, ESPL1, AKT1, RNF187, ABRAXAS2, ACTN1, KCTD5
Column: pr3c00632_si_001.pdf-28-BCL9

Genes (34): ARFGEF1, GABARAP, DHX16, SYNM, ITIH2, ERCC4, ELFN1, KHSRP, IQGAP1, NFKBIE, DDX1, PURB, CEP112, PREP, PCGF6, ZC3H15, NEIL1, GTF3C1, UBE2A, ZC3H18, KATNA1, MED17, C11orf98, MGAT1, UBE2S, ZNF609, NDUFB3, IRF2BP1, EIF5B, CNDP2, MRPL1, RAP2B, ST6GALNAC4, ZWILCH
Column: pr3c00632_si_001.pdf-29-NUP160

Genes (32): JUNB, ANAPC7, PRKAR1B, REEP3, NMI, WRAP73, RSL24D1, TM9SF3, MTBP, MTSS2, SPIN1, PTRHD1, CRYBG1, GEMIN5, RPL3, HSPA12A, PHIP, LRIG2, POLR3F, RPL37, PMM2, CDK5, AGMAT, CAVIN3, GNB2, ACOT1, AHCYL1, ALDH7A1, NDUFAB1, S100A6, SPCS1, SYMPK
Column: pr3c00632_si_001.pdf-30-DTX3L

Genes (34): UMPS, GALK2, IRF2BPL, NDUFA11, BLVRB, APOE, STOML2, PYCR2, NDUFA1, DARS2, XRCC1, BCKDHA, ZC3H10, PWP2, CFDP1, TM9SF2, RAB34, PM20D2, CZIB, PNISR, GNAS, KIF13B, PANK3, PNMA2, TBC1D14, MRPL4, FBXL3, RUVBL1, NCAPG, TSPAN13, ELP6, RNH1, MYPN, GMFB
Column: pr3c00632_si_001.pdf-31-SLC4A1AP

Genes (34): DDX23, MAP4, DPY30, RABGGTB, RPA1, RPN1, FKBPL, CLPX, CHMP6, POFUT1, CKB, M6PR, POFUT2, BIN3, GNB1L, VIM, SETD2, OSTC, EFHD2, SAT2, SAR1B, POLR1F, PCIF1, SACM1L, SYS1, MOCS3, RBM15B, VWA5A, MRPS16, PLA2G15, GPR108, NBEA, RPL23, DDR2
Column: pr3c00632_si_001.pdf-32-RBM34

Genes (34): PSMC3, YWHAQ, DNAJC30, CDC37, CCT6A, IRF9, MCUR1, DDHD2, GALNS, RBM5, PARP1, PI4K2A, ESF1, ZNF800, LSM6, AKAP11, MPZL2, OSBPL10, INTS3, TOPBP1, ZNF106, TLCD4, TMED9, NRBP1, NSMCE3, ZNF697, COLGALT1, CYSTM1, REEP6, KDM3A, SGSH, CAPNS1, SRPRA, MAP3K11
Column: pr3c00632_si_001.pdf-33-HSCB

Genes (31): PSMA2, UFSP2, LANCL2, INTS4, MTRES1, GZF1, CLDN4, ZNF318, HMOX1, CLASP1, UBN2, SHARPIN, RBM25, MIEN1, NUFIP1, EXTL2, AKR1A1, NIFK, DDX43, NCBP2AS2, MED13, TRIM26, ZNF768, ICMT, NAA50, DIP2B, DDX39A, PLCD3, BCAM, CELSR1, GSKIP
Column: pr3c00632_si_001.pdf-34-TANGO6

Genes (34): MMACHC, INTS12, GLT8D1, SMARCC1, GHITM, EIF2B2, KLC2, HSP90B1, NDUFAF8, PLAAT3, MRPL46, S100P, PPP2R5D, NAIF1, ATP5PB, PLPP3, TMED2, TXNL1, PRKCD, HOXB8, MAML2, CNTNAP1, BMP2K, RPL12, NAP1L4, ZNF512B, CCS, REXO4, UQCRB, MAN1A2, LIN7C, MYH9, TMEM9, CMAS
Column: pr3c00632_si_001.pdf-35-DHX15

Genes (34): UBE3C, RBM7, UVRAG, TASP1, SIRT1, TBL2, ZNF687, MRPS10, SYAP1, GIPC2, UBE3B, FAF2, FAM162A, ERGIC2, MINDY3, TACO1, DCUN1D3, MOB3A, UBQLN4, C6orf141, WDR33, PCBD1, PGM2, F11R, TICAM1, RNASE4, SLC6A14, ABRACL, UBXN7, PNKD, XPO4, NOPCHAP1, RPL24, TEX264
Column: pr3c00632_si_001.pdf-36-SYNGR3

Genes (34): RBSN, PROSER2, CIT, GNPAT, GUF1, PAQR7, AGPAT2, YKT6, GINS3, MTFP1, SF3B3, GATAD1, NHSL1, PTX3, FAM111B, TBK1, OASL, DHRS3, LUC7L2, SDR39U1, CNNM4, TTC9C, GARRE1, EIF2B3, FAM185A, BMS1, KMT5B, TIMP2, HEXA, OSTM1, DDX52, IDH2, RSBN1, TNFRSF21
Column: pr3c00632_si_001.pdf-37-RRP9

Genes (34): RPL28, MYH15, GORAB, C1orf198, CAP2, TMX1, SP4, PGAM1, COXFA4L3, ZFP90, PRKCI, ZYX, MAPK1, XYLT2, MICOS13, VAMP5, SLFN11, PCBD2, SMC3, COG7, SEMA3C, MID1, PRMT9, CLDN3, PRMT3, PDCD2L, RPL6, NIPSNAP2, ZNF22, SMARCA5, TAF2, SSR1, GOLT1B, POLDIP3
Column: pr3c00632_si_001.pdf-38-PTAR1

Genes (33): SMAD5, SLC2A10, SLC39A7, CP, SART1, BIRC6, PYGB, VTI1B, PLEKHF1, TIMP1, PRP4K, JPT2, DIS3L2, NKIRAS1, RAP2C, KRI1, LUC7L3, NECAP1, DPY19L1, PCNT, PSMB4, RPL30, TSLIG2, RNF115, IRGQ, TTC28, LANCL1, LYPD3, PCYT2, TRMO, MYL9, TOMM20, C1orf122
Column: pr3c00632_si_001.pdf-39-ALKBH3

Genes (33): CEP170, ZNF579, ITPK1, RELB, RPL4, ETV6, RFC3, UBE2Q1, GLIPR1, PHF1, CDC42BPB, CARNMT1, EIF3L, WASL, CAD, CCNH, OTOGL, EPRS1, NFX1, PGRMC1, MUS81, SACK1G, NELFB, UNC13D, POLR2L, FAM169A, LYRM2, GFUS, MEX3A, PXMP2, TDP1, AKR7A3, MCAT
Column: pr3c00632_si_001.pdf-40-OMA1

Genes (34): MRPS23, MYO10, ZNF532, PLEKHM1, DLST, SLC67A1, MYO1E, CTPS2, HTATIP2, RBM33, ATP5F1B, TRMT10C, LHFPL2, MOCS2, MAP9, SRF, EDC4, NR2F2, FHOD1, RBM14, STAMBP, BAIAP2, MT1X, CBX5, LGALS1, KRR1, LSM1, BCS1L, UFM1, SETD7, SCO2, COX6B1, LETM1, FCF1
Column: pr3c00632_si_001.pdf-41-GDI1

Genes (34): NME3, VAC14, PDAP1, SUB1, CGN, PRIM2, TALDO1, ACOT9, VPS52, ATG101, TXNIP, ZNF217, PADI1, HABP4, EGFL7, UTP25, POLR2C, RGPD5, COG3, PRAF2, TMOD3, TIMM10, TSLIG3C, SCCPDH, SH3BGRL2, SUCLG2, LUZP1, AKAP10, IPO8, CTNNB1, MCTS1, YES1, GTPBP6, CKS1B
Column: pr3c00632_si_001.pdf-42-CWC27

Genes (34): NCOA6, THOC7, ZC3H3, ECH1, IREB2, TXNRD3, NUP43, HGS, DSCC1, PGK2, SVIP, USP3, NDST1, MOSPD2, APEX1, HSPD1, ATPAF1, KIF1C, LAMTOR5, UTP3, ETHE1, REEP5, NUDT5, ACTR1B, MAD2L2, PRPF8, HAT1, MANEA, NTPCR, MANBA, RSU1, CARD10, ANXA9, MRPL23
Column: pr3c00632_si_001.pdf-43-POLR2D

Genes (34): RANBP3, PCYT1A, FLNB, IMPDH2, SEC61G, DLAT, TNS4, RCOR1, TEAD1, PTMS, CEP104, MAPK13, SF3B5, QSER1, IRF2BP2, RARS2, OBI1, INPP4B, VKORC1L1, MGLL, GLIPR2, SLC38A1, LIMD2, CORO1A, CLIC3, PAFAH1B3, ABHD5, UNC13C, ZBTB24, MLF2, BTF3, SRP54, NACAD, REEP4
Column: pr3c00632_si_001.pdf-44-EIF3I

Genes (33): UBXN2B, LXN, NFYB, ILKAP, TTPAL, ARHGDIA, GNA11, USP13, CLMN, NPAT, B4GALT4, KRT23, AVEN, SLC12A9, CCDC93, STBD1, RP9, MME, ZFR, LBR, PEF1, C9orf40, LCOR, ASXL2, CARMIL1, ARF4, NAT1, NHSL3, COG1, IFT38, TUBE1, ZFYVE16, SMS
Column: pr3c00632_si_001.pdf-45-CCDC124

Genes (34): SLC9A7, HSD17B4, F8A1, PUS7L, NOP10, PSME2, LRRC47, XRCC3, SCARB2, CMTR1, GLUD1, SOD1, SRSF1, CYC1, SGF29, KIF3B, DDX28, ALDH1L2, DNTTIP1, NSRP1, COQ8B, RPL10, CAPZA2, RPS18, POLR2B, NDRG1, NUDT16L1, RTCA, CCDC25, TGDS, RUSC2, MRPL21, MRPL9, IAH1
Column: pr3c00632_si_001.pdf-46-STK38

Genes (33): EIF2S3, PDSS2, C6orf47, LRPAP1, PSMB3, POP1, VPS4A, CNPY4, NDUFB9, QRICH1, TOP2B, DUSP7, EEF1AKMT1, LRIF1, CPT1A, HIRA, UBE2J1, ACOT4, RPL27, CAVIN2, CGREF1, SMC5, TRADD, THEM6, TAB2, THNSL1, PAWR, DCAF8, ZSWIM1, EPHB4, DIS3, RSBN1L, FASTKD3
Column: pr3c00632_si_001.pdf-47-TOP1

Genes (34): GATAD2B, TMEM177, HMGXB4, G3BP1, AKR1B1, ZBTB48, ADNP, ZNF184, KARS1, RHOA, DBT, CDCA3, FTH1, HID1, NOL11, BTAF1, OAS3, ELOC, SPICE1, THOC5, UBXN4, ARPC5, GABPA, TUBA1C, LAMP1, C1D, VPS37C, FKRP, SLC25A16, LAMA5, RBMX2, HSD17B8, PTK6, FTL
Column: pr3c00632_si_001.pdf-48-DHX8

Genes (34): RPS8, FOSL2, PLPP6, NR1D1, MAOB, DDX18, PEX13, FOXC2, ARL6IP5, ETFA, CWC25, ACTR6, CRIPT, ABHD13, ITPR2, SNX33, B4GAT1, COMMD5, CD2BP2, COPS5, ELL, CTTN, SNRNP40, RPL19, EBNA1BP2, RPL7A, KLHL42, DDX54, MCAT, CDC20, AFF4, AP4B1, TXNL4B, ARHGAP21
Column: pr3c00632_si_001.pdf-49-NUP188

Genes (34): PI4KA, SLC71A2, SCAMP3, PLAA, RAB35, LSM8, ZHX2, METAP2, ANXA5, CAPN2, ZNF121, OVCA2, CUL5, NANS, SMU1, RPL15, CARD19, ASPM, EMC3, SYNJ1, HEATR3, B4GALT7, MFN2, LMO4, CABIN1, MTHFD1L, IRS1, FHL3, HMGB1, FBP2, FDX1, SBDS, SMAD4, SEC22B
Column: pr3c00632_si_001.pdf-50-SAMD9

Genes (33): MUC5AC, MIS18A, RBM10, ARL8B, DNTTIP2, BOLA2, SERPINH1, TMEM109, DIMT1, TRIM47, TMBIM1, POLA2, GTF2E2, CHMP5, ZNF146, LRATD2, ORC4, TRAF6, SMG6, MGST1, ZNF707, IGF2BP3, HEBP2, METAP1, XAB2, TSR3, RMDN3, CSTF3, CEBPZ, TIGAR, GPATCH8, EPHX4, PLBD2
Column: pr3c00632_si_001.pdf-51-TTC19

Genes (34): C1orf50, HSPBAP1, JRKL, FKBP2, DDB1, PLRG1, CCDC88C, CBX1, TRUB1, SUZ12, CREBZF, ABAT, CIAO1, DMAP1, MRC2, PLGRKT, RAB43, C2CD4C, PLXNA3, SBF2, YAE1, SESTD1, NAB1, THAP1, CYCS, FTSJ3, SCPEP1, CLIP4, ERI1, MALSU1, CPNE1, DHODH, TCHP, TMED10
Column: pr3c00632_si_001.pdf-52-SKP1

Genes (34): CPD, MMAA, SNIP1, LYRM9, KDM3B, RPS28, TOR2A, CAMLG, GNAQ, TAF6L, SERPINB5, BCAT2, CCDC22, PCGF1, SARNP, IPO7, EXOSC4, CLN6, NADK, POLA1, CMC1, TRPM7, COA1, PPCS, IFT57, POLDIP2, BRMS1, SRP72, LEO1, ARL6IP6, CCT5, EIF3M, NDUFAF2, INPP1
Column: pr3c00632_si_001.pdf-53-MARCKS

Genes (34): EHD1, INIP, FAM76B, SET, ZNF597, ARMCX4, RARS1, PSIP1, TSEN34, ANP32A, XPOT, PIH1D1, MRI1, STK11IP, CCDC59, AQR, RAB21, RHOD, PTPN11, RAD51C, RPL21, NUDT15, FASTKD4, POLR1D, SRBD1, PCGF5, SRSF4, CCDC97, URB1, PALS1, MRPL17, R3HDM1, TRMT5, TIMM23
Column: pr3c00632_si_001.pdf-54-SETD3

Genes (34): MND1, IQGAP2, TLN2, IGF2R, HDIP1, ZCCHC3, CTPS1, WARS1, KRT16, DNAH3, DNMBP, NUDT3, ABRAXAS1, ALDOC, ADRM1, PSMD14, ZNF837, SUSD2, RBX1, SEMA3G, POLR2A, ST14, ENO1, USP36, RASAL2, MEX3C, L3HYPDH, ATG5, DNAJC9, TSPAN8, IGFBP6, UBFD1, CAPN7, FLYWCH2
Column: pr3c00632_si_001.pdf-55-SOX4

Genes (33): SMYD3, CLCC1, ACAA2, TCEA3, RAB4A, TMEM63A, RNASEH1, MKLN1, CTSV, ZBTB33, PIGC, UTP15, UQCC3, MIOS, MCRIP2, ILF2, PLPBP, PPOX, MCMBP, IFT81, HSPA1L, ITPR3, STX6, VEZF1, PAXIP1, FANCF, HBS1L, TBC1D25, CBL, EHMT2, KDM6A, HTATSF1, HELZ
Column: pr3c00632_si_001.pdf-56-YJU2

Genes (34): C6orf120, SPTBN1, SASH1, GANAB, S100A16, ZNRF2, NARS1, CRIP1, EPPK1, TIMM9, RTF2, ARPC1A, COA3, RB1, RAB5B, NOCT, DHX29, WDR43, FBL, MGME1, NUMBL, AP2A2, RPS27A, MVB12B, LRRFIP1, HMGB2, CYB5R4, CISD2, CDR2L, BOP1, DDX24, DHTKD1, SGTB, DZIP3
Column: pr3c00632_si_001.pdf-57-METTL7A

Genes (34): RAD54L, FXR2, ACBD6, VIRMA, UTP11, MRPS6, TXLNA, TBL1XR1, PHB2, KNOP1, TRAM2, BOLA3, GMPS, MRPL16, TARBP1, TRMT1L, PRKCG, ZBTB40, ETV3, AFG3L2, PANK4, MRPL24, BRD3, TAF9B, POLR1H, IPMK, DNAJC19, DNAJC3, G6PC3, NHP2, UQCRC1, PPP2R5C, HIP1R, ZCCHC7
Column: pr3c00632_si_001.pdf-58-OXCT1

Genes (34): HMGN3, SRR, SLBP, COL6A1, SRP9, SMARCB1, ACLY, D2HGDH, CYSRT1, PTTG1IP, MRPS24, BASP1, ASF1B, KRT1, BOLA1, AMZ2, STX10, PIK3CB, NEIL3, RAB8B, JCAD, POLE, FBRSL1, TANK, GABPB2, PPP1R9B, FANCB, GAMT, FAM171A2, KPNB1, PHB1, FHIP1A, RTF1, STXBP4
Column: pr3c00632_si_001.pdf-59-RNF213

Genes (34): EHD2, RBBP7, MAPRE1, LRRC8A, PTCD2, SC5D, IFT172, DENND6A, ZNF654, LAMB1, MYCBP, SPRYD3, ZYG11B, ZNF160, PPM1G, FANCG, ZDHHC7, CCDC167, CDCA4, FADS3, FAAH, TIPIN, RPL35A, DTD2, GATC, BCKDHB, TRMT10A, PLD6, SOAT1, LATS2, CDCA2, FRYL, HSPG2, PTPMT1
Column: pr3c00632_si_001.pdf-60-PFKP

Genes (34): PRPF38A, AMMECR1L, YBX2, SEC24A, OPLAH, TRERF1, SMYD5, UBA52, YWHAE, TTI2, GTSE1, TSC22D4, VMA22, ZFAND3, PREB, KYNU, RABIF, CEPT1, COX7B, RBM17, HKDC1, EIF4A3, SPRY4, MRPS22, TTC4, MIF, DCDC2, SHANK2, PSMC6, SLC25A33, PYCR3, PIP4P2, GEN1, SESN2
Column: pr3c00632_si_001.pdf-61-MAT2A

Genes (34): VAPB, MRPL2, NDUFAF4, COQ5, KRT84, AKAP8L, PIGK, PPP1R26, FAM114A2, MRPL27, GPAT3, HIBCH, NUP93, SDHAF2, TPK1, FOXO3B, ATP5PO, EXOC2, NDUFA8, ATN1, PIK3C2B, IGBP1, CCDC137, VMA21, ERCC3, HSPA13, CARHSP1, PPIF, SH3BGRL3, CPSF2, DVL2, RAB14, IFIT5, UBA2
Column: pr3c00632_si_001.pdf-62-ZNF451

Genes (34): ANKRD27, RCE1, NUP133, TACC3, PFAS, AURKA, MTPN, TPST1, PPP1CB, ZNFX1, LURAP1L, KANSL1, VMP1, CASTOR1, ADGRF1, SLC16A7, EIPR1, ACOT8, RSL1D1, DDX17, GOLPH3, DDX27, STOM, PDCL3, CCDC43, MCEE, AP5S1, MMAB, TYK2, SIPA1, PAK4, SURF2, MRPS17, RCCD1
Column: pr3c00632_si_001.pdf-63-VTN

Genes (33): JUND, NDUFAF7, ACTN4, SLC39A10, SDF2L1, ACP1, PIK3C3, NNMT, RNF14, TAP1, ABHD16A, CEP41, OXNAD1, BUD31, NR2F6, SF3A2, ACAT2, SIGIRR, SUGT1, RABGAP1, ATG2B, CDC123, ATP5MK, HMGN1, SREBF2, MTERF4, CLCN5, DNAJC17, FANCI, CDC42EP3, DAG1, RFC5, BBS10
Column: pr3c00632_si_001.pdf-64-CELF1

Genes (34): ALDH18A1, TMEM223, HDHD2, PRPF19, ZBTB11, RRP7A, EIF5, GBP1, ESYT2, DNAJC8, GPN2, RPS9, AK4, TOMM7, MTPAP, CDCA5, ALDH1A3, CCDC50, SLC25A20, CASP2, PUS3, YBX3, NPC1, MRPL50, UNG, XYLB, MYL6, LRP5, RPL23A, ASCC1, CHKB, PIK3R4, COX16, KATNAL1
Column: pr3c00632_si_001.pdf-65-TRAPPC6B

Genes (34): EPS15, RHOT2, CTSC, THG1L, ABCD1, RAD9A, POLR1A, SH3GL1, SOS1, GLMN, RGP1, RIOX1, KCMF1, SIL1, STUB1, ERCC5, PMPCA, SLC9A1, CKAP4, AKAP8, UQCRFS1, LAMB2, TRMT2A, SREK1IP1, ACOT11, MAN2A1, ICE2, FMC1, RNPEPL1, PLXNA1, PMM1, SUGP1, MRPL53, YARS2
Column: pr3c00632_si_001.pdf-66-CASP14

Genes (34): B3GALT6, VPS33A, MRPL19, ACOX3, TRMT13, STARD7, PINX1, AUP1, ACAD8, LSM4, PLD3, ANKRD52, GRWD1, RABEPK, FBXO6, ENGASE, DPH1, ADPRH, UQCC2, GSN, SHB, CMBL, SKA1, RAD21, FHIP2B, FGD4, MRPS35, ZNF516, ABHD14B, GPR180, AARS2, RBM27, EIF1AD, TRAPPC14
Column: pr3c00632_si_001.pdf-67-EXOSC6

Genes (34): CRYZL1, CCT8, KIF3C, GALNT6, GGACT, DUS2, UTP23, HMGB3, RAB9A, CCNB2, LRRC42, GPANK1, SNX6, VPS37B, RFC4, SMPD2, FBXO42, CLN5, NOP14, TMEM126A, TXNL4A, ATM, SRXN1, PPP1R8, WDR77, SRRM2, CRIM1, HEATR6, ARFIP2, PI4KB, HSDL2, WDR1, MRPL40, EREG
Column: pr3c00632_si_001.pdf-68-MRPS18B

Genes (34): CHERP, WDR83, FOSL1, SARAF, CUTC, NOM1, SELENOO, SF3A3, SLC26A2, SCFD2, FNTA, TCEA1, MTFR2, NGRN, RPP25, PSMD3, RSRC2, CENPC, EARS2, FABP5, TMEM11, EHD4, KDM4A, TMPO, BRCA2, GDE1, UROS, RPLP2, PRKAR2B, SMIM12, RPS7, TRABD, SEMA4D, ZKSCAN8
Column: pr3c00632_si_001.pdf-69-ARF5

Genes (34): PDCD7, DYNLL2, MYBL2, POLI, FDX2, GTF3C2, LNX2, ATXN1, GSTP1, SLC16A3, TMEM106B, MUL1, RPL29, TBPL1, BICRAL, CALB2, PTPN12, EXT1, CNOT12, GALNT5, PPWD1, KRCC1, SGPP1, VRK1, FLG2, LPP, ADAM9, ZNF34, TMEM41A, RPS14, FKBP14, SGPL1, BCL10, TSLIG3A
Column: pr3c00632_si_001.pdf-70-CPOX

Genes (34): AHCYL2, CIP2A, PPP1R13B, SAV1, FTO, LRRC59, B3GAT3, SPAG1, CAPG, HS2ST1, KMT2B, CMC4, ATG12, KLHL11, FIZ1, RAN, DGKE, ELOF1, LYRM4, PPP1R11, CORO2A, MAP3K5, PTPN18, GIGYF1, NT5E, TRANK1, SLC75A1, RNF2, TEX30, RPIA, CADM4, NOL12, MYSM1, MIEF1
Column: pr3c00632_si_001.pdf-71-THOP1

Genes (34): UQCRQ, SF3B2, SPATA2, GCC2, DCAF7, AK3, CBX3, NECTIN3, NQO2, PARP10, BHLHE40, GAN, FASTKD2, CHMP4C, HINT2, GOLGA5, RAD23B, MAN1B1, RNASEH2C, KRT75, TATDN1, TSPAN6, MESD, ZER1, ANAPC16, PAFAH1B2, RPN2, RNF113A, CDCA8, MRPS9, DYNLT2B, MCM3AP, MBD2, ENOPH1
Column: pr3c00632_si_001.pdf-72-GNPTG

Paper: PMC10913870 (part 1 of 2)
